Paper: PMC5689686
Gene lists read by software from the paper's tables and supplementary files (Rummagene). Names were converted to human gene symbols, whatever the organism studied; row order is not kept.

Column: oncotarget-08-86296-s002.xls-Sheet1-Supplementary_Table_1_Correlation_of_the_HIF2a_co-expression_signature_with_DNA_repair_genes
Caption: We next selected single genes in these pathways, based on the magnitude of correlation (**Supplementary Table 1**)
Genes (23): BLM, BRCA2, EME1, HR, MRE11, POLD1, POLD2, POLD3, RAD50, RAD51, RAD51B, RAD51D, RAD52, RAD54B, RAD54L, RPA3, RPA4, SSBP1, SYCP3, TOP3A, TOP3B, XRCC2, XRCC3

Column: oncotarget-08-86296-s002.xls-Sheet1-Unnamed_2
Caption: We next selected single genes in these pathways, based on the magnitude of correlation (**Supplementary Table 1**)
Genes (34): ATR, BLM, BRCA1, BRCA2, BRIP1, EME1, EME2, FAN1, FANCA, FANCB, FANCC, FANCD2, FANCE, FANCF, FANCG, FANCI, FANCL, FANCM, HES1, PALB2, POLH, POLI, POLK, RAD51, REV3L, RMI1, RMI2, RPA3, RPA4, TELO2, TOP3A, TOP3B, UBE2T, USP1

Column: oncotarget-08-86296-s002.xls-Sheet1-Unnamed_4
Caption: We next selected single genes in these pathways, based on the magnitude of correlation (**Supplementary Table 1**)
Genes (16): EXO1, LIG1, MRC1, MSH2, MSH3, MSH6, PCNA, POLD1, POLD2, POLD3, RFC2, RFC3, RFC4, RPA3, RPA4, SSBP1

Column: oncotarget-08-86296-s002.xls-Sheet1-Unnamed_6
Caption: We next selected single genes in these pathways, based on the magnitude of correlation (**Supplementary Table 1**)
Genes (10): DNTT, FEN1, MRE11, POLL, POLM, PRKDC, RAD50, XRCC4, XRCC5, XRCC6

Column: oncotarget-08-86296-s002.xls-Sheet1-Unnamed_8
Caption: We next selected single genes in these pathways, based on the magnitude of correlation (**Supplementary Table 1**)
Genes (22): CCNH, CDK7, CUL4A, ERCC2, ERCC6, GTF2H3, LIG1, MNAT1, NR1H2, PCNA, POLD1, POLD2, POLD3, POLE, POLE2, POLE3, RAD23A, RFC2, RFC3, RFC4, RPA3, RPA4
